Paper: PMC13810527
Gene lists read by software from the paper's tables and supplementary files (Rummagene). Names were converted to human gene symbols, whatever the organism studied; row order is not kept.

Column: mmc1.pdf-1-Gene_Symbol; mmc2.pdf-22-Gene_Symbol
Genes (45): FBLN5 FGF4 TYMP SERPINF1 VASH1 CXCL12 LEP ADAMTS1 CXCL8 FST PF4 HPRT1 PROK1 TNFSF15 PLG GAPDH VEGFA TGFB1 FGA CXCL10 ITGA4 CCN2 IL12A PDGFB GUSB PRL FGF1 MDK HGF EPHB2 TGFA SERPINC1 ANGPT2 FGF2 TNF IFNG MMP2 VEGFC THBS1 EDIL3 ANG ANGPT1 VEGFB IFNB1 PTN

Column: mmc1.pdf-2-ANGPTL1; mmc2.pdf-23-ANGPTL1
Genes (45): TIMP3 TIMP2 ADGRB1 PDGFRA HEY1 ENPP2 COL18A1 FLT1 FN1 PDGFRB THBS2 NRP2 ANGPTL2 FOXC2 COL4A2 COL4A1 CSF3 CDH5 KIT CNMD VEGFD CD44 COL4A3 TIE1 CXCL2 GRN KDR ITGAV F2 SEMA3F COL15A1 CHGA ANGPTL3 FLT4 TEK CEACAM1 SERPINB5 ITGB3 TNNI1 HSPG2 AMOT PECAM1 ANGPT4 TNMD ANGPTL4
